Paper: PMC9258537
Source: Rummagene, which extracts columns of genes from supplementary tables. Genes are given as human symbols even where the study used another organism, and not in the table's order.

Column: keab838_supplementary_data.docx-0-Unnamed_0
Caption: Baseline and follow-up clinical and biological data (described in **Supplementary Data Section S1**)  Click here for additional data file
Genes (9): HP ALB A2M RBP4 C3 SERPINA1 HPX CP TF

Column: keab838_supplementary_data.docx-1-Protein
Caption: Baseline and follow-up clinical and biological data (described in **Supplementary Data Section S1**)  Click here for additional data file
Genes (12): ACTG1 RBP4 FGG ACTB C3 SERPINA1 CP A2M TF ALB HPX HP
